Paper: PMC4233649
Source: Rummagene, which extracts columns of genes from supplementary tables. Genes are given as human symbols even where the study used another organism, and not in the table's order.

Column: v1.xml-Table_1-Symbol
Genes (29): COL27A1, TTN, HOXC6, TFAP2B, SPRED2, HOXB3, NSMAF, TRPS1, FAM110B, NELL1, HS6ST1, MYCN, KCND3, B3GLCT, TULP4, FZD7, PGRMC1, MYOZ2, PDE4DIP, MFAP2, FBN2, GPX7, ZIC1, NCOA2, DAPK1, RGS7, SLC25A29, AMMECR1, TRIL

Column: v1.xml-Table_1-Symbol_1
Genes (19): ALK, NOS1, ASS1, THSD4, PGBD5, PEG3, SYN2, SLC46A3, PITPNM3, MYL11, GBP2, SAE1, SPRED2, ASAP1, EPAS1, TFAP2B, ARHGAP26, PIPOX, TRPS1

Column: v1.xml-Table_1-Symbol_2
Genes (10): SAE1, PGBD5, PTBP2, SOBP, SPRED2, TRPS1, ASAP1, EIF4EBP1, NTAQ1, RAP1GAP2

Column: v1.xml-Table_2-Symbol
Genes (6): NME1-NME2, KLHL21, ZNF813, SORD, BACE1, SH3BP2

Column: v1.xml-Table_2-Symbol_1
Genes (7): CERS4, ETV1, KLHL21, AP1M2, DDX28, RBCK1, PCCA

Column: v1.xml-Table_2-Symbol_2
Genes (7): SYNRG, RARA, KLHL21, RBCK1, EDN1, POLR1G, COBL

Column: v1.xml-Table_2-Symbol_3
Genes (6): SYNRG, EDN1, CERS4, BCAM, ZNF682, SAE1
